Paper: PMC12652443
Source: Rummagene, which extracts columns of genes from supplementary tables. Genes are given as human symbols even where the study used another organism, and not in the table's order.

Column: genes-16-01340.nxml-Table_2-Gene
Genes (5): ACADVL, COL6A3, LHFPL6, OBSL1, SKIC3
